Paper: PMC5004343
Gene lists read by software from the paper's tables and supplementary files (Rummagene). Names were converted to human gene symbols, whatever the organism studied; row order is not kept.

Column: v1.xml-Table_1-Chromosome
Genes (9): STIP1, PDGFRA, TBX21, XDH, UGT1A9, CRHR1, CYP3A4, FGFR2, AOX1

Column: v1.xml-Table_2-Gene
Genes (21): TP53, MUC2, CDKN1A, ATP11A, SPPL2C, STN1, IL1RN, LRRC34, DSP, MUC5B, HSPA1B, TERT, TOLLIP, HSPA1A, HLA-DRB1, FAM13A, MDGA2, HSPA1L, DPP9, MAPT, TLR3

Column: v1.xml-Table_3-Chromosome
Genes (17): BLK, HLA-DQB1, HLA-DRB1, PXK, IL12A, SPRED2, STAT4, IRF4, AFF3, RBPJ, CXCR5, CCL21, CTLA4, CDH7, TNIP1, HLA-DRA, IRF5
